Source: Rummagene, which extracts columns of genes from supplementary tables. Genes are given as human symbols even where the study used another organism, and not in the table's order.

Genes (9): ARID5B, COMP, MYH13, NR4A2, NR4A3, NT5DC3, OTUD1, RPS25, SERPINE1
Column: pone.0182602.s003.docx-0-Gene_symbols
Caption: 4, group A, member 2 (NR4A2) with fold-changes of 0.057, 0.100 and 0.165, respectively (**S3 Table**)  Top 5 differentially expressed genes between samples from kids and adult goats.(DOCX)  Click here for additional data file

Genes (9): C3, CKMT2, CSRNP1, FILIP1L, PDK4, PPIB, PPIF, PPP1R27, PPTC7
Column: pone.0182602.s001.docx-0-Gene
Caption: Perfect Real Time, Takara, Japan. The sequences of the primers are shown in the **S1 Table**  Summary of genes, primers, and product sizes for quantitation real-time PCR.(DOCX)  Click here for additional data file

Genes (10): BTNL9, CDKN1A, EGR1, ESRRG, FNIP2, IFIT1, METTL21C, MYH13, MYL6B, SERPINE1
Column: pone.0182602.s002.docx-0-Gene_symbols
Caption: fold-change-modified genes, with the fold-changes of 95.339, 3.929, 3.869 and 0.213, 0.223, 0.295, respectively (**S2 Table**)  Top 5 differentially expressed genes between samples from kids and young goats.(DOCX)  Click here for additional data file

Genes (15): C3, CKMT2, CLUH, COMP, CSRNP1, FILIP1L, JMJD1C, PARM1, PDK4, PPIF, PPP1R27, PPTC7, RCAN1, RPS25, SLC20A1
Column: pone.0182602.s005.docx-0-Gene_symbols
Caption: three genes correlating with most number of DEGs (54, 54, and 53 genes, respectively) (**S5 Table**)  Top node differentially expressed genes at different postnatal stages in goats.(DOCX)  Click here for additional data file

Genes (9): ARID5B, COMP, CSRNP1, ESRRG, GREB1, IFIT1, PARM1, PFKFB3, RPS25
Column: pone.0182602.s004.docx-0-Gene_symbols
Caption: interactive domain 5B (MRF1-like), transcript variant X1 (ARID5B) (0.190), 6-phosphofructo-2-kinase/fructose-2,6-biphosphatase 3 (PFKFB3) (0.204), respectively (**S4 Table**)  Top 5 differentially expressed genes between samples from young and adult goats.(DOCX)  Click here for additional data file

Paper: PMC5553645
